Paper: PMC7571821
Source: Rummagene, which extracts columns of genes from supplementary tables. Genes are given as human symbols even where the study used another organism, and not in the table's order.

Column: CAM4-9-7440.nxml--Gene_ID
Caption: HBV tended to correlated with lower risk scores (P = .037, Figure 3A, Table **2**)  Correlations between the seven immune‐related genes and clinical characteristicsBIRC5FOSDKK1FGF13IL11IL17DSPP1Risk score
Genes (7): BIRC5 DKK1 FGF13 FOS IL11 IL17D SPP1
